Gene lists read by software from the paper's tables and supplementary files (Rummagene). Names were converted to human gene symbols, whatever the organism studied; row order is not kept.

Genes (9): FBP1 AHCYL1 PCK1 PC PCK2 PPIA BHMT G6PC1 MAT2B
Column: pone.0105504.s004.doc-0-Target_genes
Caption: by the experimental factor. All primers were synthesized by Generay Biotech and listed in **Table S4**  Nucleotide sequences of specific primers. (DOC)  Click here for additional data file

Genes (11): G6PC1 GAPDH FBP1 PCK2 MAT2B BHMT PC SETD7 EZH2 AHCYL1 PCK1
Column: pone.0105504.s005.doc-0-Antibodies
Caption: suppliers. The sources of the primary antibodies used in Western blotting are listed in **Table S5**  Antibodies for this experiment. (DOC)  Click here for additional data file

Paper: PMC4143294
